Paper: PMC4494972
Source: Rummagene, which extracts columns of genes from supplementary tables. Genes are given as human symbols even where the study used another organism, and not in the table's order.

Column: oncotarget-06-12763.nxml--Marker
Caption: recognized as key regulators of the stem cell phenotype, particularly in colorectal cancer [19, **2**]  Summary of characteristics and expression frequency of markers, conditions used for immunohistochemistry and previous publications using the same patient cohortAXLCD3CD8CD133CD44CK7CK20COX2FOXP3Ki67LGR5NHE1NRCAMOCT4p27p53SOX2STMN1
Genes (13): NRCAM, CD8A, AXL, MT-CO2, SOX2, KRT7, LGR5, STMN1, PROM1, CD44, POU5F1, SLC9A1, FOXP3
